Paper: PMC12151765
Gene lists read by software from the paper's tables and supplementary files (Rummagene). Names were converted to human gene symbols, whatever the organism studied; row order is not kept.

Column: rde-2025-50-e18.nxml-Table_1-C-Shaped_configuration
Genes (5): C2 C4A C5 C6 C3
